Paper: PMC7240997
Gene lists read by software from the paper's tables and supplementary files (Rummagene). Names were converted to human gene symbols, whatever the organism studied; row order is not kept.

Column: 12935_2020_1267_MOESM2_ESM.xls-Sheet1-Symbol
Caption: The TCGA-STAD cohort consisted of 407 cases, including 375 patients and 3**2**  Additional file 2. 232 autophagy related genes obtained from Human Autophagy Database
Genes (221): AMBRA1, APOL1, ARNT, ARSA, ARSB, ATF4, ATF6, ATG10, ATG101, ATG12, ATG13, ATG14, ATG16L1, ATG16L2, ATG2A, ATG2B, ATG3, ATG4A, ATG4B, ATG4C, ATG4D, ATG5, ATG7, ATG9A, ATG9B, ATIC, BAG1, BAG3, BAK1, BAX, BCL2, BCL2L1, BECN1, BID, BIRC5, BIRC6, BNIP1, BNIP3, BNIP3L, CALCOCO2, CAMKK2, CANX, CAPN1, CAPN10, CAPN2, CAPNS1, CASP1, CASP3, CASP4, CASP8, CCL2, CCR2, CD46, CDKN1A, CDKN1B, CDKN2A, CFLAR, CHMP2B, CHMP4B, CLN3, CTSB, CTSD, CTSL, CX3CL1, CXCR4, DAPK1, DAPK2, DDIT3, DIRAS3, DLC1, DNAJB1, DNAJB9, DRAM1, EDEM1, EEF2, EEF2K, EGFR, EIF2AK2, EIF2AK3, EIF2S1, EIF4EBP1, EIF4G1, ERBB2, ERN1, ERO1A, FADD, FAS, FKBP1A, FKBP1B, FOS, FOXO1, FOXO3, GAA, GABARAP, GABARAPL1, GABARAPL2, GAPDH, GNAI3, GOPC, GRID1, GRID2, HDAC1, HDAC6, HGS, HIF1A, HSP90AB1, HSPA5, HSPA8, HSPB8, IFNG, IKBKB, IKBKE, IL24, IRGM, ITGA3, ITGA6, ITGB1, ITGB4, ITPR1, KIF5B, KLHL24, LAMP1, LAMP2, MAP1LC3A, MAP1LC3B, MAP1LC3C, MAP2K7, MAPK1, MAPK3, MAPK8, MAPK8IP1, MAPK9, MBTPS2, MLST8, MTMR14, MTOR, MYC, NAF1, NAMPT, NBR1, NCKAP1, NFE2L2, NFKB1, NKX2-3, NLRC4, NPC1, NRG1, NRG2, NRG3, P4HB, PARP1, PEA15, PELP1, PEX14, PEX3, PIK3C3, PIK3R4, PINK1, PPP1R15A, PRKAB1, PRKAR1A, PRKCD, PRKCQ, PRKN, PTEN, PTK6, RAB11A, RAB1A, RAB24, RAB33B, RAB5A, RAB7A, RAC1, RACK1, RAF1, RB1, RB1CC1, RELA, RGS19, RHEB, RPS6KB1, RPTOR, RUBCN, SAR1A, SERPINA1, SESN2, SH3GLB1, SIRT1, SIRT2, SPHK1, SPNS1, SQSTM1, ST13, STK11, SUPT20H, TBK1, TM9SF1, TMEM74, TNFSF10, TP53, TP53INP2, TP63, TP73, TSC1, TSC2, TUSC1, ULK1, ULK2, ULK3, USP10, UVRAG, VAMP3, VAMP7, VEGFA, VMP1, WDFY3, WDR45, WDR45B, WIPI1, WIPI2, ZFYVE1
